Source: Rummagene, which extracts columns of genes from supplementary tables. Genes are given as human symbols even where the study used another organism, and not in the table's order.

Genes (22): FANCD2, FANCL, FANCM, PALB2, FANCC, FANCF, ZMPSTE24, BRIP1, FANCG, BRCA2, TCEAL1, FANCE, CCNA2, UBE2T, CDK1, RAD51, FANCB, FANCI, ACTB, FANCA, BRCA1, RAD51C
Column: ADVS-11-2307751-s001.docx-2-Gene

Paper: PMC11321653
